Paper: PMC11108773
Gene lists read by software from the paper's tables and supplementary files (Rummagene). Names were converted to human gene symbols, whatever the organism studied; row order is not kept.

Column: 41388_2024_Article_3021.nxml--Gene
Genes (6): CCND1, CDH2, DUSP14, GAPDH, JUN, SNAI1

Column: 41388_2024_3021_MOESM1_ESM.docx-0-Protein_name
Genes (53): A1CF, AHNAK, AKAP8, ASS1, CEBPE, CNOT1, CPEB2, CUL3, DAZ3, DAZAP1, DDX49, DLX2, DUSP14, ELK4, FAM171B, FASTKD4, GRN, HEATR1, HMGB1, HOXD10, IFI16, LARP7, LSM6, LTA4H, MRM3, MRPL44, NKRF, NOP16, NPM3, NUSAP1, PLEKHA4, PPHLN1, PRDM5, RBM19, RBM25, RBM42, RBM45, RBM47, RBMS2, RPL37A, SALL2, SFPQ, SNRPB, SOX5, SP140, STAU2, TAX1BP1, TDRD10, ZCCHC24, ZDHHC19, ZNF281, ZNF596, ZNF641

Column: 41388_2024_3021_MOESM1_ESM.docx-0-Ensembl_Gene_ID
Genes (54): A1CF, AHNAK, AKAP8, ASS1, CEBPE, CNOT1, CUL3, DAZ3, DAZAP1, DDX49, DLX2, ELK4, FAM171B, FASTKD4, GRN, HEATR1, HMGB1, HOXD10, IFI16, LARP7, LSM6, LTA4H, MRM3, MRPL44, NKRF, NOP16, NPM3, NUSAP1, PLEKHA4, PPHLN1, PRDM5, PRDM7, RBM19, RBM25, RBM42, RBM45, RBM47, RBMS2, RPL37A, SALL2, SF3A1, SFPQ, SNRPB, SOX5, SP140, STAU2, TAX1BP1, TDRD10, ZCCHC24, ZCCHC7, ZDHHC19, ZNF281, ZNF596, ZNF641
